Paper: PMC9034601
Gene lists read by software from the paper's tables and supplementary files (Rummagene). Names were converted to human gene symbols, whatever the organism studied; row order is not kept.

Column: 12886_2022_Article_2368.nxml--mRNA
Caption: heterogeneity among the samples. A total of 567 DE-mRNAs were identified after screening of GSE**1**  The top 10 up- and down-regulated DE-mRNAs and DE-lncRNAsHBA2HBBHBDMGPHLA-DPA1ECRG4PTGDSCYTL1GRPHBG1KRT13KRT19LCN2S100A9SLPIPAX6S100A8TNNT3TGM1KRT5
Genes (20): CYTL1, ECRG4, GRP, HBA2, HBB, HBD, HBG1, HLA-DPA1, KRT13, KRT19, KRT5, LCN2, MGP, PAX6, PTGDS, S100A8, S100A9, SLPI, TGM1, TNNT3
